Gene lists read by software from the paper's tables and supplementary files (Rummagene). Names were converted to human gene symbols, whatever the organism studied; row order is not kept.

Genes (246): DAW1, GPRC5C, C19orf73, ARRDC4, TAGAP, PGLYRP4, LARGE2, SAA4, GARIN5A, PDZK1IP1, GJB6, IL21R, MYCL, LHX6, CSF3, NSMCE1, BCL7A, P2RY1, BATF2, ZFP90, DNPH1, CADM4, HLA-DRA, PCBD1, PPM1J, PCSK1N, PROCR, HEPHL1, MGAM, GPR85, SP6, SCD5, ZNF750, MCTP1, ARHGAP22, ESRRG, WNT3A, ADGRF1, BTG2, ANK2, G0S2, CD74, IRF6, SHROOM4, MORN4, KRT6B, SAA1, FES, EDNRA, HES2, CR2, ESPN, SRGN, TNNT1, PRCD, CYP2S1, MNX1, S100A7, GRB7, DMBT1, H2BC26, GABRR2, TYMP, SIRPB2, ZP3, H1-0, ANO4, PLAU, ASXL3, CCN6, CCDC110, KCNJ10, CDHR1, LCN2, PGCKA1, HBE1, CBLN4, PRSS12, PTP4A3, IL1B, PEAR1, EMB, HOPX, KRT34, MYOM3, ATP2C2, HES7, MRM1, ARHGAP24, LCP1, PAPPA2, CXCL10, IL36G, ASGR1, NUAK2, DUSP22, IL16, ZNF385B, TMC4, TNFRSF25, CPN2, HLA-DQB2, PON3, EPHA8, ABCG1, DNAH6, SLC10A6, APLN, CFAP251, BBC3, CRYL1, KLHDC9, POF1B, LBP, EOMES, RGS16, TMEM74B, KRT86, CAPN12, HSPA1L, MRNIP, FOSB, CYP24A1, CFAP53, COL8A2, TMEM61, PNMA3, RILP, SPATA18, KREMEN2, HES4, SAT1, GDF15, KYAT1, PAIP2B, IGSF11, SCARA5, BRSK1, IFITM3, IFITM1, WNT2B, HAS3, KRT17, CXCL11, SDHAF4, FCHO1, L3MBTL1, DLL1, PI3, SLC27A5, PLEKHB1, P2RX5, GRHL3, CA3, FBN2, TXNRD3, LTBP4, ANKRD6, SERPINB7, SAMSN1, FCRLA, IL1RN, ALOX5, SHANK1, STMN3, KCTD13, TCIM, S100A12, DCAKD, IL20, NALF2, NMNAT3, VWDE, ENTPD3, FEZ1, TNFRSF6B, PCSK4, RPL3L, S100A9, SLPI, ZNF844, IL12RB2, KIRREL3, KRT7, IL33R, IFI44L, IL24, CD72, KIF21B, TPK1, OSBP2, AIFM3, CDC42EP5, ASNS, PAPPA, EGFL7, SAA2, RGS14, B4GALNT4, CACNA1S, VNN1, S100A8, TMEM42, ELOVL3, PPP2R2C, PLEKHG4B, EML2, DENND6B, TMCO6, CPNE4, C15orf62, USH1G, VNN2, TXNIP, ADRB1, BEX1, IL12A, TMPRSS15, ISG15, BANK1, RIMS3, LDHD, SEMA4G, SELENOW, OLFM2, UBE2L6, SLC2A12, RSKR, RPL39, LAMP3, IGIP, ERFE, FRAT2, CD40, TRPM4, CYSTM1, IL22RA1, CCL20, NIPAL4, RIMS2, HSD17B2, APOE, ADAT2, IL1A, C8orf34, CSTA
Column: 41598_2017_19010_MOESM6_ESM.xlsx-Coding-Unnamed_70
Caption: the DEGs for both p-values and q-values into protein coding genes (PCG) (Supplementary Tables **4A**)  Supplementary table 4A

Genes (134): IKBKB, AP2B1, SUFU, AFDN, STAT3, DUSP5, MLYCD, CRTC2, IL4R, GNAI3, CSNK1D, CDKN2C, SOCS6, SHC1, SRD5A1, ACVR1B, PFN2, PPARD, ROCK1, HK2, PHKB, PIAS3, TAB1, ACADM, GTF2A2, VDAC2, NCK2, ARAP3, RALBP1, EXOC2, SLC2A1, PHKG2, ATP6V0D1, AXIN1, BCL2L1, CRK, RRAGA, VEGFB, GTF2F1, CASP3, PFKP, MAP3K7, MAP4K3, HSP90AB1, GNB2, TNFRSF10B, MAPKAPK5, DGKQ, AP2M1, TAOK3, EIF4E2, DVL1, KAT2A, STRADA, CTNNA1, E2F4, CLOCK, MAP3K5, ARNT, ELAVL1, ANAPC5, PFKFB2, ADCY3, WWC1, ATP6V0A1, PAK1, TBC1D4, YWHAG, ORAI1, RAB14, PATJ, RAB11B, CSNK2A2, PIKFYVE, PHKA2, ANAPC2, LRP6, GNG12, SIRT1, RASSF1, MAPK1, EGFR, DVL3, MAP2K4, MAP3K4, IRS1, HDAC2, SRF, MAP3K20, SMAD2, ADIPOR2, PIK3C3, DNM2, ABL1, INPP4A, TP53I3, PARD3, PPP2R2A, BAD, ME1, CSNK2A1, LDLR, RAB10, SDC1, PPP2R5A, PPP1CB, SP1, PIAS2, ITPR1, GTF2I, RALA, MAD2L2, CSNK1G3, GTF2H1, ORC3, NCOR1, RASA1, DUSP7, PRKACA, JAG1, PRKD2, CDIPT, RIGI, CTBP2, DNM1L, PIP5K1C, RXRA, STMN1, PFKL, BMAL1, INPP5B, ATP6V1F, ITGA5, EI24
Column: 41598_2017_19010_MOESM15_ESM.xlsx-ZsG_vs_LN1-Unnamed_41
Caption: and interactions with the extracellular matrix (ECM) than ZsG cells (Supplementary Tables 7A and **7B**)  Supplementary table 7B

Genes (101): ADCY3, STMN1, AXIN1, CRK, MAP4K3, KAT2A, LRP6, ACADM, MAP3K20, SHC1, HDAC2, RALA, PRKD2, ANAPC5, PIKFYVE, HSP90AB1, GNAI3, VEGFB, ANAPC2, ITPR1, PATJ, RASA1, RALBP1, YWHAG, MAP3K5, EIF4E2, PRKACA, ARAP3, CASP3, SP1, CDIPT, MAPK1, HK2, ORC3, ARNT, PAK1, PIK3C3, PARD3, ABL1, DGKQ, MAPKAPK5, CTBP2, PFKFB2, PHKB, SLC2A1, DVL1, GNB2, BAD, CSNK1D, MAP3K7, E2F4, SMAD2, DNM1L, ME1, WWC1, SIRT1, INPP4A, GNG12, ROCK1, BCL2L1, CTNNA1, STAT3, STRADA, PHKG2, PIP5K1C, CSNK2A1, AFDN, PPARD, PFKP, RXRA, TAOK3, RASSF1, NCK2, PPP2R2A, EXOC2, PPP1CB, MAP2K4, PFKL, JAG1, SOCS6, INPP5B, IRS1, PTPN1, DUSP7, CDKN2C, IKBKB, TAB1, PHKA2, MAP3K4, PFN2, EGFR, SRF, RIGI, RRAGA, CSNK2A2, MAD2L2, TBC1D4, DUSP5, NCOR1, DVL3, PYGB
Column: 41598_2017_19010_MOESM15_ESM.xlsx-ZsG_vs_LN1-Unnamed_43
Caption: and interactions with the extracellular matrix (ECM) than ZsG cells (Supplementary Tables 7A and **7B**)  Supplementary table 7B

Genes (164): GNAI3, DVL1, MAP2K4, CTNNA1, RFC1, SUGT1, MAP3K7, SIRT1, UBOX5, PAK1, ATG13, UMPS, DVL3, WDR33, CRK, BCL2L1, ADAR, FBXW7, INPP5B, ROCK1, IKBKB, SMAD2, UBE2M, NXT1, PFKFB2, POLE3, DFFA, ABCB8, SHC1, EIF4E2, SNRNP40, HBS1L, STUB1, RNASEH2C, PFKP, UBE3B, ATG3, SSBP1, GSTO1, PFKL, PPP1CB, POLD2, UBE2D3, NEIL3, CDIPT, PPP2R5A, PRPF19, JAG1, NCOR1, DGKQ, YWHAG, EGFR, THOC1, AIFM1, SMUG1, CES2, ATG16L1, CUL4A, MAP3K5, CDKN2C, CSNK1D, USP39, WDR82, MAPK1, GNB2, CSTF1, SRSF4, PLRG1, EFTUD2, ABCB6, CASP3, IRS1, MUTYH, PARD3, HDAC2, AXIN1, UBE2O, TAB1, MAD2L2, PATJ, SMNDC1, CSNK2A1, XRCC6, KAT2A, SNRPC, DDX23, ABCB7, TAP1, UBE2R2, DDX46, NCK2, ALCAM, CTNNBL1, OGG1, SDC1, INPP4A, ACP6, GLS, SART1, BAD, SLC2A1, MPZL1, PPP2R2A, PCF11, SSU72, RPA2, PIP5K1C, RIGI, RASSF1, UPF2, CD276, GSPT1, PIKFYVE, E2F4, PIAS2, TRIP6, TBC1D4, POLR3K, PRPF38B, TP53I3, HSP90AB1, PRKACA, GNG12, EI24, HK2, WBP11, DDB1, ORC3, ANAPC5, PGD, PIAS3, PABPC1, WWC1, HNRNPK, STAT3, GTF2H1, SOCS6, SNRPA, PRDM4, CSNK2A2, DNM1L, POLR3C, SF3B6, UBE2J2, CDH3, TCERG1, ERCC6, UBE3C, ARNT, ANAPC2, TNFRSF10B, PIK3C3, ITPR1, PHF5A, DHX16, DPYD, MUS81, RXRA, ABL1, PPIL2, ADCY3, CCDC12, ABCC10, BECN1
Column: 41598_2017_19010_MOESM15_ESM.xlsx-ZsG_vs_LN1-Unnamed_45
Caption: and interactions with the extracellular matrix (ECM) than ZsG cells (Supplementary Tables 7A and **7B**)  Supplementary table 7B

Genes (95): VEGFB, PDE4D, GMPPB, AXIN1, ORC3, SIRT1, UMPS, AMPD2, PATJ, STRADA, YWHAG, HK2, STAT3, BCL2L1, ADK, CSNK1D, ITPR1, MAP2K4, POLR3K, HDAC2, PMM1, PPAT, RASSF1, PKM, RRAGA, GNG12, RASA1, ANAPC5, PGD, MAD2L2, RNASEH2C, PDE6D, ANAPC2, RPIA, NCK2, EGFR, CTNNA1, ERCC6, RALA, GNB2, PMM2, PAK1, PFKP, SSBP1, DVL1, RPA2, ARAP3, EIF4E2, PRKACA, WWC1, POLE3, CUL4A, GNAI3, CRK, POLR2A, PFN2, CPS1, PARD3, CDKN2C, RXRA, E2F4, TXNRD2, GTF2H1, ACADM, RALBP1, DVL3, ME1, DDB1, NANP, MPI, SMAD2, SHC1, PPP2R2A, ABL1, BAD, POLR1F, ADCY3, DPYD, POLR3C, PPP2R5A, AFDN, PRKD2, IKBKB, PFKL, PPP1CB, MAPK1, EXOC2, IRS1, POLD2, FPGT, RFC1, DGUOK, XRCC6, PPARD, NANS
Column: 41598_2017_19010_MOESM15_ESM.xlsx-ZsG_vs_LN1-Unnamed_47
Caption: and interactions with the extracellular matrix (ECM) than ZsG cells (Supplementary Tables 7A and **7B**)  Supplementary table 7B

Genes (84): LRP6, EGFR, PPP2R2A, ALCAM, GNG12, DTX3L, PPP1CB, PFKL, AP2B1, MPZL1, VEGFB, ITGA5, CTBP2, PARD3, SLC31A1, RALA, STAT3, RASSF1, APH1A, CSNK2A1, TPM2, COX7A2, MAP3K5, CD276, IL4R, GNAI3, EIF4E2, PIAS2, UROD, CDH3, ATP6V0D1, PPARD, CSNK1G3, ROCK1, GNB2, DVL1, BAD, ABL1, CRK, BCL2L1, ADCY3, CSNK2A2, ARNT, AP2M1, DVL3, PFKFB2, NHERF2, SHC1, SLC2A1, ATP6V0A1, HDAC2, SUFU, CSNK1D, PAK1, AFDN, MAP3K7, SDC1, PIAS3, IRS1, IKBKB, ATP6V1F, SLC30A1, DNM2, PRKACA, HK2, MAPK1, RASA1, CASP3, PPP2R5A, KAT2A, EXOC2, RALBP1, GNA13, JAG1, DCTN2, RAB11B, ITPR1, SOCS6, UQCRFS1, DNM1L, AXIN1, DYNC1LI1, TAB1, MAP2K4
Column: 41598_2017_19010_MOESM15_ESM.xlsx-ZsG_vs_LN1-Unnamed_49
Caption: and interactions with the extracellular matrix (ECM) than ZsG cells (Supplementary Tables 7A and **7B**)  Supplementary table 7B

Genes (268): ITGA5, PFN2, MAP2K4, CARS1, WBP11, PPP2R5A, SSX2IP, EPB41L2, UBE2R2, UBE3B, CDH3, AP3M2, PHKG2, PTPN1, GIT1, PIAS3, CLOCK, SNRPC, VPS28, DDX46, PSMB7, E2F4, SUGT1, POLR3C, LDLR, TBC1D4, FXR2, VEGFB, TPR, HNRNPK, MRPL9, STAT3, ORAI1, ANAPC5, SDC1, RAB11B, LARS2, XRN1, DYNC1LI1, ATP6V1F, PSMB3, ALG5, EIF3I, SMNDC1, SRP72, KAT2A, NUP85, DOLPP1, RAB11FIP3, ARAP2, PSMF1, DERL1, ARNT, PFKFB2, UBOX5, CTNNA1, GPAA1, MAPK1, CERS2, IRS1, SEC61A1, CTNNBL1, DARS1, TSPO, ANAPC2, PKM, USP39, RAB7A, PHKA2, AP3B1, PRDM4, NUP54, LMAN2, SP1, SLC2A1, SNRNP40, UBE2O, TNFRSF10B, DLAT, AP2B1, MPHOSPH6, MAP3K7, EIF2B4, CNOT2, PHKB, PPP2R2A, NCOR1, TJAP1, EXOC3, DVL1, GNA13, HSP90AB1, CTSZ, DNAJC10, ROBO1, ATP6V0A1, ADCY3, UBE3C, UBE2J2, AZI2, MRPL27, PSMC5, RPL28, AXIN1, DCTN2, SOCS6, NFE2L2, UPF2, PIGQ, MAP3K4, BCL2L1, SPCS3, CCDC12, M6PR, PRPF38B, UBE2D3, PARD3, SH3GLB2, PIKFYVE, DARS2, LSM1, PAFAH1B3, VDAC2, MAP3K20, TCERG1, RDX, CD276, CSNK1D, PPP1CB, POLR2A, POLR3K, CSNK2A1, ATP6V0D1, MBTPS2, RPP38, ITPR1, RPS11, PHF5A, ROCK1, MDH1, MRPS16, SSR1, NXT1, AFDN, SLC4A2, NUDT16L1, TRIP6, SEC24C, EFTUD2, ALG8, CTBP2, RASA1, DNM2, PRKCSH, HK2, PLAA, STUB1, AP4M1, PSMD3, EPHB4, SNRPA, CUL4A, PPIL2, EXOSC10, IARS2, PRPF19, PFKP, EIF1, GNG12, PIAS2, PSMD7, VPS4B, SPCS1, RIGI, DDB1, EEA1, POLR1F, SF3B6, PARN, CASP3, BAD, LRP6, PPARD, ARAP3, PATJ, GNAI3, NR3C1, SART1, PAK1, CRK, EIF3D, PABPC1, HDAC2, EDC3, HAGH, CHRNB1, ACADM, DIAPH1, FBXW7, NUP93, MPZL1, VTA1, THOC1, PIP5K1C, IKBKB, GGA1, SHC1, AP2M1, BMAL1, EGFR, TAB1, TNFRSF6B, CHMP5, GLS, EPN2, DVL3, HYOU1, JAG1, B4GALT6, ACVR1B, UBE2M, NCK2, BRK1, CPS1, IL4R, PSMB8, MRPL1, MAD2L2, GTF2I, PFKL, GNB2, B3GNT3, DDOST, ALCAM, CARS2, TJP2, PSMA7, SMAD2, SEC24D, EIF2B1, MYH10, ABL1, CSNK2A2, DHX16, SEH1L, TARS3, CEPT1, VAPA, KDSR, MAP3K5, SRSF4, DNM1L, ME1, STX6, MRPS12, PRKACA, NUP37, SSR2, SH3GLB1, XRN2, RXRA, EIF4E2, RFT1, PC, SRF, PLRG1, PIGG, DDX23
Column: 41598_2017_19010_MOESM15_ESM.xlsx-ZsG_vs_LN1-Unnamed_51
Caption: and interactions with the extracellular matrix (ECM) than ZsG cells (Supplementary Tables 7A and **7B**)  Supplementary table 7B

Genes (231): PIK3C3, STMN1, POLR1F, RALBP1, LSS, ELOVL1, NCK2, LDLR, ALG5, MAP3K7, PANK4, FDFT1, TNFRSF10B, IKBKB, IDH3G, PTDSS1, IDH3A, CNDP2, SRD5A1, RASSF1, GNB2, PRDX5, TP53I3, EXT1, PSMF1, RPL28, STX6, B4GALT6, DPYD, PDE6D, GGA1, GPAM, PSMD3, KAT2A, NANP, MAP2K4, RAB10, PCYT1A, MLYCD, HDAC2, AP3B1, GLS, PIP5K1C, DGUOK, VDAC2, ME1, PSMB7, HAGH, MRPL27, PGD, DOLPP1, RALA, PDE4D, ENOPH1, EXOC2, ADI1, GTF2A2, PMM1, DLAT, HACD2, NDST1, PMVK, GTF2I, SQLE, PPARD, NANS, GNA13, TXNRD2, PTPN1, CRK, CASP3, RCE1, YWHAG, KDSR, PIGQ, DUSP5, NDUFS1, AFDN, NQO1, SLC2A1, GNG12, DUSP7, FPGT, PEX3, CEPT1, INPP5B, AMPD2, PHKG2, UROD, FAHD1, ELAVL1, TBC1D4, NDUFB11, PPP2R5A, ITGA5, PYGB, PHKA2, LPGAT1, POLR3C, NSD1, GTF2F1, CHST15, ROCK1, DGKQ, ADK, POLE3, GPAA1, IRS1, PPAT, PEX19, AGPAT2, PAFAH1B3, GANC, BAD, MAP3K4, PAK1, RASA1, MAP3K5, RAB14, GNPAT, ITPR1, ICMT, SETDB1, PKM, PRXL2B, MAPKAPK5, GMPPB, PIKFYVE, CYP2R1, NDUFA3, PFKL, CHST3, SIRT1, PSMB3, PSMA7, CERS2, PFKP, ORAI1, RXRA, MRPL9, PIGG, EHMT1, ARNT, POLD2, PPP1CB, POLR3K, POLR2A, IL4R, PRDX1, ACO2, EGFR, CHPF, AP3M2, EI24, CTSZ, ATP6V1F, NCOR1, DVL3, SHC1, ATP6V0D1, DVL1, MRPL1, PPP2R2A, ACP6, ADO, CDIPT, ABL1, RPS11, DHCR24, UMPS, ACADM, TTF2, MAPK1, PSMB8, NDUFA12, UQCRFS1, CRTC2, DGAT1, MAP4K3, MAP3K20, HSP90AB1, PHKB, AGPAT1, DDOST, TAOK3, QDPR, TAB1, HK2, SPR, GNAI3, RFT1, VEGFB, CPS1, MDH1, BCL2L1, MRPS12, ATP6V0A1, PC, MRPS16, NADK, PON2, MPI, M6PR, AP4M1, COQ7, SP1, ETHE1, HIBADH, RPIA, GSTO1, ADCY3, RAB11B, SRF, PFKFB2, PMM2, STAT3, ALG8, COX7A2, GTF2H1, NADSYN1, INPP4A, PSMC5, STRADA, EIF4E2, PSMD7, PRKACA, SLC4A2, RRAGA, FUCA2, B3GNT3, ADIPOR2
Column: 41598_2017_19010_MOESM15_ESM.xlsx-ZsG_vs_LN1-Unnamed_53
Caption: and interactions with the extracellular matrix (ECM) than ZsG cells (Supplementary Tables 7A and **7B**)  Supplementary table 7B

Genes (152): RCL1, PIP5K1C, KAT2A, BAD, DNM1L, ADCY3, ATG16L1, ARAP2, IRS1, ATP6V1F, ACVR1B, NCK2, INPP5B, RPP38, GNA13, DVL1, GNL2, MAP2K4, DGKQ, NCOR1, RAB11B, REXO2, STAT3, AZI2, TAB1, UBE3C, GNAI3, DDB1, PIKFYVE, NFYC, ITPR1, STUB1, CSNK1D, AXIN1, MRPL9, SUGT1, ROCK1, M6PR, XRN1, INPP4A, MAP3K5, NFYA, SLC2A1, PARD3, PPIL2, POLR3K, MRPS12, CDH3, ITGA5, SH3GLB1, PIK3C3, UBOX5, PPP1CB, MRPL1, SH3GLB2, MAPK1, TRIP6, RAB11FIP3, CASP3, CRK, ATG13, UBE2R2, UBE2D3, AFDN, NXT1, HDAC2, SDC1, SOCS6, RXRA, POLR3C, JAG1, CSNK2A2, XRN2, VEGFB, FOSL2, DFFA, ATG3, BCL2L1, SMAD2, LSG1, CSNK2A1, UBE3B, RRP7A, SRP72, UBE2J2, SPCS3, VTA1, TAP1, FBXW7, AIFM1, DVL3, IFI30, CD276, TNFRSF6B, MPZL1, PRKACA, MRPL27, PFKP, AP2B1, BECN1, PPP2R2A, UBE2M, ARAP3, SHC1, ADIPOR2, ATP6V0D1, WWC1, PIAS3, ORAI1, MRPS16, PATJ, CHMP5, CTNNA1, AP2M1, ALCAM, PIAS2, DNM2, VPS4B, YWHAG, RPL28, PAK1, CDIPT, RIGI, UBE2O, ANAPC2, IL4R, GNG12, RPS11, MAP3K7, EEA1, LDLR, CUL4A, WDR75, GIT1, ANAPC5, PRPF19, ATP6V0A1, SPCS1, EPN2, IKBKB, TNFRSF10B, EGFR, TBC1D4, RASSF1, ADAR, GNB2, DYNC1LI1, RAB7A, HSP90AB1, PFKFB2, SEC61A1, VPS28
Column: 41598_2017_19010_MOESM15_ESM.xlsx-ZsG_vs_LN1-Unnamed_55
Caption: and interactions with the extracellular matrix (ECM) than ZsG cells (Supplementary Tables 7A and **7B**)  Supplementary table 7B

Genes (68): NUDT16L1, GOLPH3, STMN1, NCOR1, CDKN2C, DAPK3, HDAC7, PKM, SMAD2, PIAS2, NCOA4, RALBP1, CASP3, DVL3, EZH2, TP63, VEGFB, ITPR1, HDAC2, TPR, HNRNPK, ATP6V0D1, SIRT1, PAK1, AXIN1, EGFR, SLC45A3, CDK14, RDX, ROCK1, PPARD, GSTO1, KAT2A, BAD, ARNT, SND1, CTBP2, IRS1, PRKACA, RASSF1, SUFU, SLC2A1, SP1, STAT3, IKBKB, SS18, SHC1, GTF2A2, GLS, SDC1, SRF, PPP1CB, ITGA5, RXRA, YWHAG, MEN1, GTF2H1, CRK, ABL1, RALA, DDB1, MAPK1, HSP90AB1, HDAC4, APPL1, CTNNA1, DVL1, BCL2L1
Column: 41598_2017_19010_MOESM15_ESM.xlsx-ZsG_vs_LN1-Unnamed_57
Caption: and interactions with the extracellular matrix (ECM) than ZsG cells (Supplementary Tables 7A and **7B**)  Supplementary table 7B

Genes (130): KLC2, CLOCK, NCK2, DDB1, ITPR1, SMAD2, CD2AP, POLR3C, WDR48, CRK, NXT1, PLEKHM2, HNRNPK, HBS1L, MYH10, SDC1, NFYC, MED8, VDAC2, MAP2K4, SRSF4, SLC2A1, SND1, SEC61A1, TJP2, CTNNA1, APH1A, PPP2R2A, PSMC5, NDUFB11, ATP6V0D1, NOP53, MUS81, RAB7A, SRPK1, TAB1, SHC1, CDKN2C, ABL1, COX7A2, PIK3C3, HDAC2, SRF, RMI1, IDE, PPP1CB, TNFRSF10B, GIT1, ADCY3, PFN2, EGFR, PKM, SP1, GNA13, DVL3, BCL2L1, IL4R, IKBKB, TAP1, ROCK1, DNM2, HDAC4, NDUFA3, CSNK2A2, CRTC2, KAT2A, UQCRFS1, NDUFS1, NDUFA12, NFYA, ITGA5, ANAPC5, PAK1, UBE2J2, UBE2R2, GNAI3, STAT3, POLR2A, YWHAG, ARHGAP10, PSMD3, GNG12, AP2B1, DIAPH1, RXRA, GNB2, ADIPOR2, RIGI, BAD, DCTN2, ARF1, DVL1, AP2M1, TPM2, DERL1, RPA2, MAD2L2, ATP6V0A1, PSMD7, SIRT1, CSNK2A1, MAPK1, MLX, LDLR, ANAPC2, POLR3K, ORAI1, RAB1B, IFIT1, NRF1, HK2, MAP3K5, PRKACA, GTF2I, EEF1D, OAS3, UBE2T, MAP3K7, ATP6V1F, BMAL1, HDAC7, POLE3, PDE4D, IRS1, POLD2, DYNC1LI1, CASP3, ADAR, EEA1, TSPO
Column: 41598_2017_19010_MOESM15_ESM.xlsx-ZsG_vs_LN1-Unnamed_59
Caption: and interactions with the extracellular matrix (ECM) than ZsG cells (Supplementary Tables 7A and **7B**)  Supplementary table 7B

Genes (77): CALML3, SH2D2A, NR1H3, CYP1B1, MEF2C, PDGFRA, ADRB1, IL2RB, LTB, UNC13B, ADGRB1, HSD17B2, FGF19, MAP3K1, PDE1C, IL22RA1, CBLB, RPS6KA6, RASGRF2, SLC2A1, CD36, PIK3C2B, MAP3K8, CCL5, SOD2, IL15, CASP10, EFNA1, RASGRP1, GABRG1, IFNGR1, FBP1, CD14, ID1, CYP27A1, CFLAR, CPT1A, ARRB1, GRIN2A, SLC25A4, TNFSF14, IL21R, MMP7, SCNN1B, TP53I3, ORAI3, STAT4, ITGA5, EDNRB, FGF11, WNT4, JUN, NTSR1, BMAL1, WNT11, GUCY1B1, VCAM1, GABARAPL1, ITGB6, MAPK13, P2RX7, RIGI, INHBC, MMP1, CXXC4, FOXO4, HSD17B3, HKDC1, HSPA1A, IRF1, TNFSF10, P2RX4, LAMB2, INPP5D, APOC3, PTK2B, PLCB2
Column: 41598_2017_19010_MOESM15_ESM.xlsx-ZsG_vs_LN1-Unnamed_61
Caption: and interactions with the extracellular matrix (ECM) than ZsG cells (Supplementary Tables 7A and **7B**)  Supplementary table 7B

Genes (54): HSPA1A, HKDC1, EFNA1, CXCL14, MMP7, WNT4, INPP5D, CD14, MEF2C, TNFSF10, CFLAR, MMP1, RASGRF2, PTK2B, SLC2A1, PDGFRA, MAPK13, IRF1, VCAM1, SOD2, MAP3K1, CD36, GABARAPL1, ARRB1, GRIN2A, FGF11, NCF1, CALML3, WNT11, MAP3K8, PIK3C2B, JUN, CYP27A1, APOC3, PLCB2, FOXO4, ID1, CXXC4, FBP1, NR1H3, SH2D2A, IFNGR1, CPT1A, FGR, CCL5, FGF19, RIGI, TNFSF14, RASGRP1, CBLB, LTB, CASP10, RPS6KA6, IL15
Column: 41598_2017_19010_MOESM15_ESM.xlsx-ZsG_vs_LN1-Unnamed_63
Caption: and interactions with the extracellular matrix (ECM) than ZsG cells (Supplementary Tables 7A and **7B**)  Supplementary table 7B

Genes (67): MAPK13, RIGI, FOXO4, VCAM1, UBE2L6, TNFRSF10C, WNT11, PTK2B, LTB, ABCA2, NCF1, HSPA1A, RPS6KA6, NFASC, CCL5, RASGRP1, TYMP, FGR, GSTK1, CXCL14, CD14, CLDN4, CLDN1, PAPOLG, GGT7, HLA-G, INPP5D, TAP1, ID1, GABARAPL1, AIM2, DPYD, PLCB2, HKDC1, CLDN3, MEFV, MAP3K1, CBLB, ABCA8, JUN, IRF1, TNFSF14, ABCA6, CALML3, ARRB1, ADGRB1, TP53I3, IDH1, ARHGDIB, SLC2A1, IL15, SOD2, HLA-DRA, CFLAR, EPHX1, JAM2, IDH2, PIK3C2B, MAP3K8, GPX7, CASP10, LRRC4B, WNT4, HLA-DMA, TNFSF10, IFNGR1, CYP1B1
Column: 41598_2017_19010_MOESM15_ESM.xlsx-ZsG_vs_LN1-Unnamed_65
Caption: and interactions with the extracellular matrix (ECM) than ZsG cells (Supplementary Tables 7A and **7B**)  Supplementary table 7B

Genes (38): RASGRF2, FOXO4, TYMP, CPT1A, PDGFRA, SOD2, MMP1, PLCB2, HKDC1, ID1, NPR1, CBLB, DPYD, CYP27A1, NR1H3, JUN, WNT11, ENTPD8, GUCY1B1, PDE1C, CD36, APOC3, CMPK2, EFNA1, WNT4, RPS6KA6, NT5C3A, FGF19, FBP1, GABARAPL1, RASGRP1, TNFSF10, CALML3, SH2D2A, MAPK13, ALDOC, GRIN2A, FGF11
Column: 41598_2017_19010_MOESM15_ESM.xlsx-ZsG_vs_LN1-Unnamed_67
Caption: and interactions with the extracellular matrix (ECM) than ZsG cells (Supplementary Tables 7A and **7B**)  Supplementary table 7B

Genes (67): FOXO4, HLA-DRA, IL22RA1, MMP7, WNT11, IL15, CLDN4, VCAM1, SCNN1B, CALML3, HLA-DMA, CASP10, STAT4, CD36, AQP3, CALCRL, EFNA1, SLC2A1, LAMB2, JAM2, MAP3K8, FGR, NFASC, PDGFRA, ACE2, RASGRF2, CLDN3, INPP5D, GABRG1, ITGB6, ADRB1, CCL5, HKDC1, IL2RB, NPR1, SH2D2A, JUN, TRPV6, FGF19, CLDN1, MME, IFNGR1, ARRB1, CFLAR, CBLB, DTX3L, CXCL14, ARHGDIB, LRRC4B, GUCY1B1, FGF11, DTX4, NCF1, UNC13B, WNT4, GRIN2A, PTK2B, CXXC4, MT1G, MAPK13, IRF1, PLCB2, HLA-G, MEF2C, ITGA5, IL21R, RASGRP1
Column: 41598_2017_19010_MOESM15_ESM.xlsx-ZsG_vs_LN1-Unnamed_69
Caption: and interactions with the extracellular matrix (ECM) than ZsG cells (Supplementary Tables 7A and **7B**)  Supplementary table 7B

Genes (135): RIGI, INPP5D, JUN, ADRB1, TLR5, P2RX4, HLA-G, CD14, CLDN3, CALCRL, GUCY1B1, WNT11, ABCA2, PDE1C, IL22RA1, C3, SEMA6A, FBXO6, HKDC1, MGAT3, LRRC4B, RPS6KA6, CERS3, HLA-DRA, KCNN4, EDNRB, SH2D2A, TKFC, PSMB10, FGR, A4GALT, MAPK13, CLDN1, CFB, BMAL1, VCAM1, AKR1B10, FGF11, CD36, C3AR1, CPT1A, GABARAPL1, ARHGDIB, SLC2A1, LTB, IRF1, SLC25A4, NFASC, NCF1, HLA-DMA, PTK2B, MEFV, CLDN4, FGF19, P2RX7, SERPING1, GABRG1, ARRB1, FUT2, PDGFRA, AGA, ACE2, PSMB8, STX11, INHBC, MMP7, SNAI1, TNFRSF10C, SLC17A5, RASGRP1, HSPA1A, TNFSF14, AQP3, TNFSF15, CFLAR, UNC13B, NPY1R, CTSO, UBE2L6, CALML3, CYP27A1, FLT3LG, CFI, IL21R, GLB1, CFD, IFNGR1, CGN, ITGA5, TNFSF10, IL15, MAP3K1, MAP3K8, NPR1, OPRL1, CBLB, JAM2, PIGZ, STAT4, CD70, PIWIL4, EFNA1, MEF2C, C2, ACSS1, CCL5, TRPV6, WNT4, CXCL14, B3GALT4, NTSR1, IFIH1, MMP1, CTSH, NR1H3, SCNN1B, ID1, EDA, LAMB2, CASP10, CXXC4, ITGB6, LDHD, GRIN2A, PROS1, PLCB2, APOC3, IRF5, ORAI3, CHRNB4, B3GNT3, CFH, IL2RB, MME, FUT9
Column: 41598_2017_19010_MOESM15_ESM.xlsx-ZsG_vs_LN1-Unnamed_71
Caption: and interactions with the extracellular matrix (ECM) than ZsG cells (Supplementary Tables 7A and **7B**)  Supplementary table 7B

Genes (115): AKR1B10, NR1H3, ACSS1, JUN, CYP1B1, HEXD, CD14, CBLB, CYP27A1, NMNAT3, WNT11, TST, PIK3C2B, SLC2A1, IDH1, ADRB1, MSMO1, MME, MAP3K1, DUOXA2, RPS6KA6, PSMB8, GUCY1B1, ENTPD8, PDGFRA, EDNRB, PTK2B, ACE2, SOD2, TYMP, A4GALT, HSD17B2, CMPK2, IDO1, ASGR1, CTSO, ALPG, HSD17B3, ALPI, INPP5D, APOC3, SLC5A5, DPYD, PHGDH, IDH2, MEF2C, TM7SF2, TCN2, ELOVL3, FUT2, GPX7, B3GNT3, KCNN4, NT5C3A, ITGA5, ORAI3, CD36, FOLH1, EFNA1, GSTK1, GGT7, SLC25A4, ARRB1, RASGRP1, P4HA2, IL2RB, PTGIS, TRPV6, EPHX1, ALDOC, PIGZ, HKDC1, WNT4, CHST1, SLC17A5, GRIN2A, FBP1, P2RX4, STX11, ITGB6, ABCA2, NTSR1, MGAT3, P2RX7, CYP24A1, HSPA1A, NPR1, CTSH, MAP3K8, IFNGR1, FUT9, SLCO1B3, AADAT, FGF19, CERS3, PLCB2, CPT1A, QPRT, PNMT, AGA, ADGRB1, MAPK13, GLB1, B3GALT4, RASGRF2, CALML3, FGF11, TKFC, MMP1, LAMB2, PDE1C, TG, PSMB10, FOXO4, TP53I3
Column: 41598_2017_19010_MOESM15_ESM.xlsx-ZsG_vs_LN1-Unnamed_73
Caption: and interactions with the extracellular matrix (ECM) than ZsG cells (Supplementary Tables 7A and **7B**)  Supplementary table 7B

Genes (86): RASGRP1, TNFRSF10C, CD36, STAT4, PDGFRA, CFLAR, HLA-G, C2, IL22RA1, NFASC, HLA-DMA, PIK3C2B, CFD, IFNGR1, LRRC4B, IRF5, CLDN1, CPT1A, JUN, LAMB2, TAP1, CLDN3, GUCY1B1, INHBC, PTK2B, MEFV, SLC2A1, MAP3K8, CCL5, IRF1, RILP, IL2RB, UBE2L6, HLA-DRA, ID1, MAP3K1, GABARAPL1, IFI30, CASP10, C3AR1, TNFSF15, KLRC1, RIGI, NCF1, CD244, JAM2, SERPING1, PROS1, VCAM1, TLR5, HSPA1A, WNT4, TKFC, CXCL14, CD70, CFI, PLCB2, CD1D, CFH, MAPK13, CLDN4, CD74, ITGB6, C3, EDA, ITGA5, CFB, IL21R, INPP5D, ADRB1, AIM2, CALML3, WNT11, CD14, CD7, IFIH1, FLT3LG, FGR, ARRB1, IL15, TNFSF14, MME, LTB, CIITA, TNFSF10, CBLB
Column: 41598_2017_19010_MOESM15_ESM.xlsx-ZsG_vs_LN1-Unnamed_75
Caption: and interactions with the extracellular matrix (ECM) than ZsG cells (Supplementary Tables 7A and **7B**)  Supplementary table 7B

Genes (27): CALML3, LAMB2, SLC2A1, FGF11, ZFPM2, IL2RB, CYP1B1, WNT11, TYMP, PDGFRA, CYP24A1, WNT4, DAPK1, GSTK1, HLA-G, MEF2C, C3, EPHX1, MAPK13, JUN, MMP1, CD14, FLT3LG, CBLB, FGF19, BMF, ITGA5
Column: 41598_2017_19010_MOESM15_ESM.xlsx-ZsG_vs_LN1-Unnamed_77
Caption: and interactions with the extracellular matrix (ECM) than ZsG cells (Supplementary Tables 7A and **7B**)  Supplementary table 7B

Genes (88): CFD, CBLB, RILP, CFI, SLC2A1, STAT4, DMD, HLA-DMA, C2, NCF1, UBE2L6, SERPINB4, MMP1, CIITA, ENTPD8, HLA-G, KLRC1, ADRB1, TG, C3AR1, CD74, ITGA5, IFNGR1, IDO1, H2AC8, SERPINB3, PLCB2, OAS3, PDE1C, IFIT1, NR1H3, CALML3, TAP1, H2AC6, TNFSF10, MME, RIGI, LAMB2, H2AC25, ARRB1, PDGFRA, CLK1, ITGB6, CFH, CD14, CCL5, CD1D, PTK2B, WNT11, RPS6KA6, HLA-DRA, SLC25A4, C3, MLXIPL, SERPING1, WNT4, MAPK13, HSPA1A, FGR, TNFSF14, VCAM1, CD36, IRF1, GABRG1, MSX2, CLDN4, IFIH1, GRIN2A, TLR5, OAS1, GUCY1B1, CLDN1, CLDN3, MAP3K1, IL21R, LSP1, HKDC1, TNFRSF10C, SOD2, CASP10, LTB, JAM2, IL2RB, JUN, CFLAR, CFB, IL15, BMAL1
Column: 41598_2017_19010_MOESM15_ESM.xlsx-ZsG_vs_LN1-Unnamed_79
Caption: and interactions with the extracellular matrix (ECM) than ZsG cells (Supplementary Tables 7A and **7B**)  Supplementary table 7B

Genes (77): GNAQ, VDAC2, BUB1, STIM2, THBS1, EGFR, PPP3CA, WNT7A, FBXO5, STMN1, PTPN11, SULT1E1, LLGL1, ELAVL1, ORC1, CDC7, TBC1D4, FST, EI24, PPP2R2A, LRP6, MAP3K4, HDAC2, PFN1, SOCS2, ITGA6, GNA11, BCL2, ACOX3, PI4K2B, BIRC5, PHKA2, SDC1, MCM7, PRICKLE2, ITPR1, PLK4, SGK1, ANAPC4, RASA1, HRAS, ANAPC5, RASGRP3, CDC25A, ERC1, GTF2H3, PRICKLE1, PPIF, HK2, DUSP5, CTBP1, MCM2, PLK2, CNTF, SPRED2, ORAI1, PARD6G, CCL20, AFDN, UBE2I, RPS6KA4, NR4A1, PIAS3, PKMYT1, CLOCK, RYR2, NOS1, CACYBP, DNM1L, HSP90AB1, INPP5A, MAP2K3, GADD45A, DGKQ, DGKA, DAXX, CHEK1
Column: 41598_2017_19010_MOESM15_ESM.xlsx-ZsG_vs_LN1-Unnamed_81
Caption: and interactions with the extracellular matrix (ECM) than ZsG cells (Supplementary Tables 7A and **7B**)  Supplementary table 7B

Genes (60): PRKAR2A, ANAPC5, PARD6G, PLK4, PRICKLE2, CACYBP, HDAC2, PHKA2, ANAPC4, ITPR1, ORC1, DAXX, MCM7, INPP5A, WNT7A, PPP2R2A, DNM1L, HRAS, BIRC5, MAP2K3, SGK1, MCM2, HK2, ACOX3, UBE2I, PLK2, GADD45A, CDC7, THBS1, CHEK1, AFDN, PRICKLE1, CTBP1, DGKA, EGFR, HSP90AB1, GNAQ, PTPN11, RASGRP3, PKMYT1, PI4K2B, TBC1D4, NR4A1, RASA1, PYGB, PFN1, CDC25A, DUSP5, LRP6, MAP3K4, CCL20, PPP3CA, LLGL1, STMN1, ERC1, SOCS2, DGKQ, RPS6KA4, BCL2, BUB1
Column: 41598_2017_19010_MOESM15_ESM.xlsx-ZsG_vs_LN1-Unnamed_83
Caption: and interactions with the extracellular matrix (ECM) than ZsG cells (Supplementary Tables 7A and **7B**)  Supplementary table 7B

Genes (94): UBE2D3, SGK1, GMPS, STUB1, PLK2, PTPN11, INPP5A, ABCC4, UBE2K, ERC1, ORC1, SOCS2, POLA1, DNM1L, DAZAP1, PPP2R2A, PI4K2B, THBS1, PARD6G, SIGLEC1, POLD2, MCM2, EI24, RFC2, LSM3, CPSF3, TRA2B, ANAPC4, ANAPC5, GTF2H3, DFFA, EGFR, CHEK1, POLR3K, GADD45A, UNG, PABPC4, NXT1, ITGA6, CCL20, SNRPC, PLK4, UBE2I, SRSF3, EXO1, RFC1, PKMYT1, HDAC2, POLD3, BUB1, PIAS3, POLE3, LLGL1, ATG3, DGKA, RPS6KA4, MCM7, PABPC1, DHX15, UBE4B, CDC7, PPP3CA, RNASEH1, UBE2J2, BCL2, RPA2, RASGRP3, XDH, POLE4, SDC1, HRAS, RHOBTB2, ATG10, WNT7A, THOC1, BIRC5, XRCC6, PRIM1, RAD54L, HBS1L, MAP2K3, ALYREF, TBC1D4, ITPR1, DGKQ, HK2, DDX46, HSP90AB1, CDC25A, TNFRSF10D, DDX39B, SNRPA, POLE, PRKAR2A
Column: 41598_2017_19010_MOESM15_ESM.xlsx-ZsG_vs_LN1-Unnamed_85
Caption: and interactions with the extracellular matrix (ECM) than ZsG cells (Supplementary Tables 7A and **7B**)  Supplementary table 7B

Genes (59): PLK4, SGK1, MCM2, BIRC5, PLK2, POLE4, PARD6G, RFC1, RASGRP3, PPP2R2A, THBS1, POLE, CHEK1, FBXO5, POLR2A, EGFR, XDH, PGM2, XRCC6, MCM7, RPA2, RASA1, HRAS, PMM1, GNAQ, POLD3, GADD45A, HDAC2, HK2, PKMYT1, PFN1, ANAPC4, BUB1, POLE3, POLD2, ANAPC5, RNASEH1, ITPR1, ACOX3, PPP3CA, LLGL1, PTPN11, NANS, MAP2K3, PPAT, ORC1, PAICS, DTYMK, CDC7, POLR3K, CDC25A, POLR2B, POLA1, GMPS, GTF2H3, AFDN, PRIM1, RFC2, WNT7A
Column: 41598_2017_19010_MOESM15_ESM.xlsx-ZsG_vs_LN1-Unnamed_87
Caption: and interactions with the extracellular matrix (ECM) than ZsG cells (Supplementary Tables 7A and **7B**)  Supplementary table 7B

Genes (39): DNM1L, ITGA6, HDAC2, PTPN11, LRP6, PRICKLE1, CNTF, PPP2R2A, SGK1, BCL2, LFNG, CTBP1, THBS1, SPRED2, GNAQ, SIGLEC1, RYR2, CACYBP, PIAS3, AFDN, COX7A2, RASA1, ITPR1, GNA11, UROD, SDC1, RPS6KA4, SOCS2, HRAS, DLL1, WNT7A, MAP2K3, EGFR, CCL20, HK2, RASGRP3, PRICKLE2, REN, PPP3CA
Column: 41598_2017_19010_MOESM15_ESM.xlsx-ZsG_vs_LN1-Unnamed_89
Caption: and interactions with the extracellular matrix (ECM) than ZsG cells (Supplementary Tables 7A and **7B**)  Supplementary table 7B

Genes (130): VPS37B, GLO1, ALYREF, NUDT16L1, HRAS, CTBP1, LSM1, ITPR1, UBE2I, CST4, RASA1, TUBB6, EIF3I, PRICKLE1, BUB1, EGFR, MDH1, NUP153, ITGA6, NXT1, RPS6KA4, THBS1, DDX39B, MAP3K4, EIF2B1, PTPN11, PSMD2, PIAS3, MRPL9, TNFRSF10D, EPB41L2, CDC25A, SMPD4, LFNG, TUBB4B, TACC3, VDAC2, PABPC4, POLR3K, POLR2A, HDAC2, HK2, SOCS2, AFDN, GNAQ, ARPC2, CLOCK, LRP6, UBE2K, TBC1D4, SNRPA, UBE2J2, ARAP2, EEA1, STIM2, SDC1, PFN1, ANAPC4, NOS1, ORAI1, SRSF3, TUBA1B, ST3GAL5, FUT4, MAP2K3, ACAT2, MRPL33, STX18, LSM3, SSX2IP, LLGL1, AP3B1, HSP90AB1, PKMYT1, STUB1, AP3D1, RPL27A, DDX46, ANAPC5, PPIF, AP1M1, IGF2R, CERK, BCL2, DHX15, TRA2B, PSMB4, TUBA4A, WNT7A, CNOT7, SRP72, PHKA2, UBE4B, MYO10, CNOT9, RYR2, NUP155, THOC1, SIGLEC1, MRPL1, CHRNB1, ERC1, PSMC3, MYH10, CCL20, RPS26, DERL1, PRICKLE2, POLR2B, PPP3CA, FST, TUBA1C, SPRED2, PPP2R2A, PABPC1, GRM3, SLC12A2, CNTF, ROBO1, ACOX3, GNA11, DNM1L, RHOBTB2, EIF3CL, SNRPC, RNF5, TNFRSF6B, UBE2D3, PARD6G, CACYBP
Column: 41598_2017_19010_MOESM15_ESM.xlsx-ZsG_vs_LN1-Unnamed_91
Caption: and interactions with the extracellular matrix (ECM) than ZsG cells (Supplementary Tables 7A and **7B**)  Supplementary table 7B

Genes (118): DGKA, SLC12A2, RASA1, LFNG, POLE, ELAVL1, EGFR, UROD, HDAC2, CHEK1, ST3GAL5, POLR2B, STX18, GMPS, POLR3K, PPAT, POLD3, BDH2, ITGA6, POLE3, NOS1, DHFR, GADD45A, PRKAR2A, BCKDHB, PMM1, ALDH4A1, ACOX3, EXTL2, GPX1, SUV39H2, DTYMK, RPL27A, HK2, PPIF, SGK1, HRAS, POLE4, ITPR1, PSMC3, HSP90AB1, AP1M1, INPP5A, SULT1E1, REV3L, PPP3CA, PGM2, RYR2, NSD3, PTDSS1, MRPL9, RPS6KA4, AFDN, TBC1D4, DAXX, IGF2R, STIM2, CST4, PYGB, COXFA4, ABCC4, COQ2, QDPR, MTR, GLO1, SOCS2, PXMP2, MRPL33, MAP3K4, NANS, RASGRP3, WNT7A, PAICS, POLR2A, ORAI1, PMVK, SQLE, VDAC2, NR4A1, DUSP5, MDH1, ACAT2, SMPD4, GTF2H3, PRIM1, PTPN11, THBS1, AP3D1, STMN1, POLD2, GNA11, MRPL1, CPS1, RPS26, ENOPH1, AP3B1, XDH, CHST3, PHKA2, NDUFB2, PANK4, EXTL3, GNAQ, PI4K2B, DGKQ, PSMB4, PSMD2, MAP2K3, BCL2, POLA1, PAFAH2, FUT4, EI24, DNMT1, PPP2R2A, COX7A2, ADI1, CERK
Column: 41598_2017_19010_MOESM15_ESM.xlsx-ZsG_vs_LN1-Unnamed_93
Caption: and interactions with the extracellular matrix (ECM) than ZsG cells (Supplementary Tables 7A and **7B**)  Supplementary table 7B

Genes (74): TUBB6, TUBB4B, ERC1, TNFRSF6B, SPRED2, INPP5A, MRPL1, STX18, DGKQ, ITPR1, PTPN11, DFFA, RPS26, HDAC2, PIAS3, MRPL9, TUBA4A, STUB1, BCL2, RPL27A, TUBA1B, PPP3CA, THBS1, RHOBTB2, POLR3K, ANAPC5, TNFRSF10D, ARAP2, SOCS2, MAP2K3, UBE2J2, MRPL33, TBC1D4, HSP90AB1, MYO10, NFYA, PRKAR2A, RPS6KA4, NOS1, WNT7A, SIGLEC1, UBE2I, ANAPC4, ORAI1, GTPBP4, PI4K2B, ITGA6, SDC1, SRP72, ARPC2, EEA1, LLGL1, ULBP3, VPS37B, SIRPA, RASGRP3, BIRC5, EGFR, PPP2R2A, HRAS, TUBA1C, DGKA, AFDN, DNM1L, UBE2D3, GNAQ, ATG10, ATG3, CNTF, UBE4B, CCL20, NXT1, PARD6G, UBE2K
Column: 41598_2017_19010_MOESM15_ESM.xlsx-ZsG_vs_LN1-Unnamed_95
Caption: and interactions with the extracellular matrix (ECM) than ZsG cells (Supplementary Tables 7A and **7B**)  Supplementary table 7B

Genes (26): SDC1, UBE2I, CTBP1, CDC25A, HDAC4, WNT7A, HSP90AB1, DAPK3, BIRC5, THBS1, ITGA6, HDAC2, BCL2, HRAS, ETV5, EZH2, DNMT1, EYA1, CHEK1, NUDT16L1, STMN1, PTPN11, ITPR1, EGFR, CDCA5, GTF2H3
Column: 41598_2017_19010_MOESM15_ESM.xlsx-ZsG_vs_LN1-Unnamed_97
Caption: and interactions with the extracellular matrix (ECM) than ZsG cells (Supplementary Tables 7A and **7B**)  Supplementary table 7B

Paper: PMC5792437 (part 29 of 66)
